Paper: PMC5637346
Gene lists read by software from the paper's tables and supplementary files (Rummagene). Names were converted to human gene symbols, whatever the organism studied; row order is not kept.

Column: 12920_2017_293_MOESM5_ESM.xlsx-AD-Gene_symbols
Caption: statements concerned 173 unique genes for AD, 240 for CD, 327 for PS and 28**5**  Text mining results. Curated results produced by the text mining algorithm. (XLSX 162 kb)
Genes (79): AHR ALDH1A1 AQP3 BCL3 BLMH CAMP CASP14 CCL1 CCL11 CCL17 CCL20 CCL22 CCL26 CCL27 CCL28 CCR4 CD7 CLDN4 CSF2 CTSL CX3CR1 CXCL10 CXCL8 CXCR3 DEFB1 DEFB4A DUOX2 FCER1A FCER2 FLG GRB7 HMOX1 ICAM1 IFNG IFNK IL10 IL12B IL13 IL13RA1 IL16 IL17A IL18 IL1A IL1RN IL31 IL33 IL37 IL4 IL5 JUN KLK7 MARCO METRNL NAMPT NOS2 NTF4 NTS OPRM1 PLA2G4D POSTN PPARA PPARG PTGDR2 PTPRC S100A11 S100A8 SELE SELPLG SERPINB4 SOCS3 TGFA TGFB1 TLR2 TNC TNF TNFSF10 TSLP TXK VIPR2

Column: 12920_2017_293_MOESM5_ESM.xlsx-CD-Gene_symbols
Caption: statements concerned 173 unique genes for AD, 240 for CD, 327 for PS and 28**5**  Text mining results. Curated results produced by the text mining algorithm. (XLSX 162 kb)
Genes (135): AHR AP1M2 BAX CCL2 CCL20 CCL5 CCN2 CCR2 CCR4 CCR9 CD14 CD163 CD40 CD59 CD80 CDH1 CEACAM6 CLDN2 CLU CSF2 CTNND1 CX3CL1 CXCL16 CXCL8 DEFA5 DEFB1 DEFB4A DMBT1 EBI3 EGFR EGLN2 EGLN3 F2RL1 FCGR1A FGF7 FOXP3 FPR2 FSCN1 GDNF GFAP GLP2R GP2 GRPR GSN HAVCR2 HSD11B1 HSP90B1 HTR7 ICAM1 IDO1 IFNG IGF1 IL10 IL12RB2 IL15 IL15RA IL16 IL17A IL18 IL1B IL2 IL21 IL22 IL26 IL3 IL31 IL32 IL34 IL4 IL6 IRF1 ITGA5 ITGB3 ITGB7 ITLN1 KLRK1 LAMA2 LGALS3 LYZ MADCAM1 MAP3K4 MCAM MIF MME MMP1 MMP13 MMP3 MUC1 MYC NAMPT NFIL3 NKX3-1 NOD2 NOS2 PELI3 PLA2G12A PPARG PRDX6 PTEN PTGS2 PTPN2 PYCARD REG4 REL RELA RIGI SEMA3C SERPINE1 SERPINH1 SGK1 SLC10A2 SLC15A1 SLC9A1 SLCO3A1 SMAD5 SOCS3 SPP1 STAT1 TACR1 TBX21 TCF7 TCF7L2 TFF1 TJP1 TLR4 TLR5 TNC TNF TNFRSF1B TNFRSF25 TNFRSF6B TNFRSF9 TNFSF15 VEGFA VIPR1

Column: 12920_2017_293_MOESM5_ESM.xlsx-PS-Gene_symbols
Caption: statements concerned 173 unique genes for AD, 240 for CD, 327 for PS and 28**5**  Text mining results. Curated results produced by the text mining algorithm. (XLSX 162 kb)
Genes (167): ADAM17 AHR AIM2 ALOX12 AOC3 AQP3 AREG ARG1 BCL2L1 BCL6 BIRC2 CALCA CAMP CAV1 CCHCR1 CCL20 CCL27 CCL5 CCR5 CCR6 CD1A CD1D CD40 CDH13 CDKN2A CFLAR CRABP1 CRABP2 CRH CRHR1 CTSL CX3CL1 CX3CR1 CXCL1 CXCL10 CXCL16 CXCL8 CXCR2 CYP4F8 DEF6 DEFB4A DPP4 DUOX2 DUSP1 EGFR EGR1 EIF4E ENAH ENG FABP5 FAM20B FLG FN1 FOSL1 GATA3 GJB2 GLI1 GLP1R HCAR2 HIF1A HMOX1 HSPA1A HTR3A ICAM1 ID1 IFI27 IFNG IFNK IGF1 IGF1R IGF2 IGFBP3 IGFBP7 IL10 IL11 IL12B IL13RA1 IL15 IL17A IL17C IL18 IL19 IL1B IL1RN IL20 IL21 IL22 IL23A IL25 IL36R IL37 IL4R IL6 IL7 IRF7 ITGAX ITGB1 IVL JUN JUNB KLK7 KRT10 KRT17 LDLR LGALS1 LGALS3 LGALS9 LIF LRP1 METRNL MMP2 MMP9 MPO NES NF1 NKX2-5 NNAT NPM1 NR4A2 OCLN PCSK1 PI3 PLA2G4D POLA1 POLR2G POMC PPARA PPARD PRKCB PTEN PTGS2 RELA RFC1 RXRA S100A12 S100A7 S100A8 SDR16C5 SELE SELP SELPLG SERPINB13 SERPINB4 SFN SFRP4 SLC2A1 SLC6A4 SLC7A1 SMAD7 SOD3 STAT1 TERT TGFA TGM1 TIMP1 TLR1 TLR2 TLR5 TLR7 TNC TNF TOM1L1 TP53 VCAM1 VEGFA VHL WNT5A
